Paper: PMC5029944
Source: Rummagene, which extracts columns of genes from supplementary tables. Genes are given as human symbols even where the study used another organism, and not in the table's order.

Column: pone.0162908.s001.xlsx-Supplementary_Table_1-Supplementary_Table_1
Caption: genes were identified from a panel (Primer Design) analysed by GeNorm and Normfinder software (**S1**)  Reference gene selection stability data for patient samples.(XLSX)  Click here for additional data file
Genes (10): ATP5F1B, TOP1, B2M, GAPDH, UBC, ACTB, YWHAZ, CYC1, SF3A1, SDHA
